Source: Rummagene, which extracts columns of genes from supplementary tables. Genes are given as human symbols even where the study used another organism, and not in the table's order.

Genes (267): CENPF, SCAMP3, P4HA2, SERPINE1, IGF2BP1, PEX1, TPM4, NELFB, DBR1, MRPL21, SF3B6, LPCAT1, HTRA1, EPCAM, MLST8, ILF3, VCAN, GSK3A, MRPL27, ILF2, WDR82, CTPS2, PSPC1, MDK, HNRNPDL, VPS28, LTBP3, S100A10, RTN4, DBN1, COL5A2, PTBP3, LARP7, MOXD1, EFEMP2, MATN2, GLA, LAMB1, CCL21, PFDN2, PRPF4, TIMM10, NCBP1, RPS6KA4, PXDN, ITPK1, TRAP1, URI1, AGRN, RFC4, ARFGAP2, PARD6G, WDR33, ENPP4, HNRNPM, ITPA, MYORG, CASKIN2, CYP4F22, WDR26, CNOT1, TPST2, SQSTM1, CLNS1A, FEN1, ENAH, NONO, ISG20, PRPF19, CUL4A, SNRPB2, SPPL2A, FKBP9, SH3GLB2, VARS1, LEMD2, TUBB6, CPD, XRCC5, CADM1, FBLN1, PTK7, THSD4, YLPM1, OTUD6B, LTBP2, TUBG1, IRF3, RCN3, FMOD, AP3B1, CPSF4, THOC2, DNMT1, RAVER1, SLC27A3, EIF3J, BABAM1, APOE, PM20D2, ERGIC3, CAD, ARHGEF11, CBX3, NHP2, TRMT61A, MCM3, TRA2A, NAA20, APAF1, DDX5, SERPINA5, LRBA, ACSS1, PCNA, GTPBP4, RBMX, PRPF39, FBLL1, CD2AP, FRMPD1, GADD45GIP1, ASPH, ACBD3, HM13, TTC1, CD58, HSPB1, ACTL6A, CXXC1, POU2F1, MPG, SSRP1, APBB2, H2AC21, SRPK2, RFC3, PARP4, TMEM176B, FABP5, DIDO1, INTS3, NCBP2, RBM3, MSH2, GTPBP1, VIM, CC2D1B, SMG5, RBM42, AFG2B, RBM45, CD248, THY1, YTHDF2, PLOD3, FKBP10, KDM3B, RBM15, MRPL48, HSPA14, XRCC6, ITIH2, CRYZL1, PYCR2, RCC2, GANAB, GATAD2B, MAP1B, IRF6, LMNA, NID2, LPGAT1, TLE3, ERLEC1, SYNM, BCAM, CSTA, MAPK15, CNOT3, PFKFB2, SRP9, BAG5, MAGED1, MRPS21, EXOSC4, PSME3, MRPL23, SNW1, AEBP1, TJP3, TEX10, ANXA2, PDLIM3, ISY1, BOLA2, POLR2I, CDC42BPB, RBBP4, RNASEH2C, COL10A1, UBLCP1, CCDC12, PRCC, HMGA1, TOMM22, GPLD1, RARRES2, GTF2A1, NADSYN1, ANAPC7, GPNMB, B4GALT5, EPPK1, HNRNPA3, CCNK, PIP5K1A, DCK, RANGAP1, EFEMP1, MANBA, DOCK2, SRSF3, NOL9, U2AF1, NTPCR, SCRN1, NUP133, PAFAH1B3, ZC3H4, NXT2, KHSRP, TRIP10, THOC3, NAP1L1, NRF1, H1-5, ZBTB7C, PALLD, PRKD2, TUBGCP2, LRP8, MSI2, IPO9, TIA1, CRTC2, CSTF2T, DHX9, NES, G3BP1, SIL1, RASA1, RPL7L1, TMEM119, DDX17, MEF2D, SMARCE1, HNRNPUL1, PAPOLA, MICAL1, IRF2BP2, SEC23B, NXF1, SMNDC1, MARK2, SNRPE, WDR5
Column: 13073_2024_1367_MOESM1_ESM.xlsx-Table_S2-Unnamed_3

Genes (228): UGT2B4, P3H1, C1R, PRELP, COQ6, SHMT1, FKBP10, RIDA, FBLN7, SRP14, PACSIN3, MMP2, ZYX, PTGIS, HSPB8, FKBP9, AADAT, SLC27A5, ACSM3, FHL2, COL10A1, LTBP2, FGL2, LGALS9, GFER, SERPINA5, TBK1, ASPN, HGD, BPHL, MYH14, FAM227B, SRPX2, PHLDB1, CYP2C9, VCAN, PLXNB2, HMCN1, APOE, HBD, PTK7, PRMT5, LRP8, FAP, RGN, MYO1E, EPB41, JPT1, GSTA4, PHGDH, PDLIM7, PCK1, PDLIM5, HAAO, GCHFR, LAMA2, HTRA1, IGFBP7, GPT, QSOX1, COLGALT1, MEGF6, COL12A1, EFEMP1, PDLIM3, ALDOB, TGFBI, FUCA1, CES1, FAM180A, FBP1, SERPINA4, GSTZ1, AKR1C4, ENG, FHL3, TGFB1, TAGLN, HBA2, MCEE, MMP9, LXN, CALD1, GZMK, ACSS2, AASDHPPT, KCNQ2, BGN, COL1A2, LTBP4, COL5A1, PLEC, B4GALT5, PSPH, GRPEL1, PLOD3, UGT2B15, PALLD, LTBP1, LTBP3, SLC39A14, KHK, DDX21, DSP, DMAC2L, RNASE3, HBB, FBLIM1, AGA, TTC36, VWA1, RP2, ARAP1, PCK2, MRPS27, BZW2, CYP4A11, COL4A2, TPM1, TMOD1, SLC4A1, FABP5, PPA2, FTCD, SERPINH1, ATP6V1E1, UPB1, ADH1A, CLYBL, SPTB, HIP1, CNN3, HSPB1, ANK3, ITIH2, HSD11B1, POSTN, SLIRP, MMP23B, CAPRIN1, APOL2, AKR1C1, GATM, STAT2, COL18A1, PALM, PRG2, COL14A1, FMOD, PSAT1, ELN, COL4A1, AAAS, FN1, ITIH1, AEBP1, WASL, CTSZ, BPGM, SELENBP1, UGT2B7, THSD4, GSTT2, HSD17B13, SULT2A1, ACADS, EFEMP2, LAMB1, GNL1, SOD1, TMEM119, PCOLCE, GSTA2, PGM5, ABAT, AKR1C2, HPD, ABCD1, BRWD1, TAX1BP3, CPS1, AGL, EHHADH, MOXD1, MYH9, HECTD1, ALDH1L2, ASS1, MST1, MGST1, PHKA2, NID2, LBP, CA1, ARG1, KAT7, GLDC, ADH7, ERBB2, DAB2, COL15A1, PDGFD, FBLN5, PXDN, F12, ADH1C, CA2, COL5A2, THBS2, SLC22A1, PRTN3, THBS1, PBLD, ARL3, ALDH1A1, SEC16A, COL1A1, EIF4H, COL11A1, PTGR1, RAB23, TNC, GBA1, DCXR, RDH16, OTC, ADH6, ADH4
Column: 13073_2024_1367_MOESM1_ESM.xlsx-Table_S3-Unnamed_2

Genes (77): FLRT2, FGL1, COL16A1, TNC, MUC1, FBLN2, LAMB1, COL15A1, LAMA2, ELN, COL6A3, LGALS9, COL18A1, ADAMTS4, COL1A2, MUC5B, COL5A2, COL12A1, COL11A1, LAMB3, LAMC3, POSTN, LGALS3, LGALS8, AGRN, FNDC3B, LGALS3BP, THBS3, CLC, LRFN4, LAMC2, FBLN7, LUM, TNXB, VTN, SPOCK2, COL14A1, HABP2, VCAN, COL7A1, DCN, MATN2, COL27A1, COL21A1, COL5A3, FNDC3A, LGALS1, ADAMTS2, FBLN1, BGN, COL3A1, LAMC1, COL1A1, FGB, THBS2, LAMA5, COL4A1, HAPLN3, COL6A1, LGALS4, LAMA4, FBLN5, COL5A1, THBS1, LAMA3, FN1, COL4A2, MUC6, FGA, COL6A2, FNDC1, LAMB2, FGL2, LRFN3, FGG, COL10A1, NID2
Column: 13073_2024_1367_MOESM1_ESM.xlsx-Table_S4-Unnamed_2

Genes (78): ADAMTSL2, AKR1B10, TPM2, SRPX, MFAP4, CYP8B1, UGT2B10, RIDA, SLC25A47, AKR1C2, MDK, ATP1A1, TAGLN, SPHK1, COLEC11, HGFAC, C4BPA, CXCL12, C8A, C11orf96, PLG, DPT, NTS, ACSL4, TTC36, S100P, INMT, C7, CRP, AQP9, CYP2B6, CEBPA, A1BG, MARCO, SQSTM1, CCN1, CAPN12, SLC13A5, DCN, HSD11B1, SELENOP, HSD17B13, F9, CYP2C8, ADH6, CYP17A1, REEP6, CYP2A6, KLKB1, CYP2D6, APOA5, SERPINA11, ASS1, PPP1R14A, CYP4A11, CPS1, PTH1R, C6, APOA4, SULF1, MYH11, SLC2A2, TNXB, F12, RDH16, POSTN, G6PC1, SERPINF2, FBLN5, MASP1, FBP1, SLC22A1, ELN, TMT1A, IGFBP1, CAT, ACTA2, RPS4Y1
Column: 13073_2024_1367_MOESM1_ESM.xlsx-Table_S6-Supplementary_Table_6_Differentially_expressed_genes_in_fibroblasts_of_the_tumor_non-tumor_and_interface_area

Genes (467): FOSB, BBLN, CYBA, ADAMTS2, ADD3, HSPA1A, SOCS3, LGALS3BP, IFI27, COL5A1, ANXA1, PDIA3, CTSK, SQSTM1, VCAM1, ZFAND2A, ARHGDIB, HSPA6, MYLIP, CD59, HEXIM1, LXN, JAG1, HIGD1B, EFEMP2, FNDC3A, CDKN1A, HCFC1R1, PCF11, NR4A1, MXRA5, NASP, APOL1, PCDH17, CCL2, COQ7, MYLK, TNFAIP6, GSTO1, TMED9, HSPE1, BHLHE40, CSRP2, LAMP2, CSRNP1, FBLN5, PALLD, MFGE8, RPS2, COL15A1, OLFML3, TMEM176B, YWHAQ, ZC3H12A, MGP, NET1, PRDX6, MSRB3, HMGN2, TSHZ2, TMEM119, RARRES2, RGS16, CAV1, PDLIM2, SERPINH1, FN1, HSD11B1, A2M, TSPAN4, SPTBN1, NFATC1, LHFPL6, SAT2, BCAM, PDLIM7, ISYNA1, ENG, NOLC1, GBP2, NPM1, COMP, WDR1, CSRP1, TSC22D1, LAMP5, FBN1, RHOB, ZNF331, CTSB, VDAC2, PLXDC1, ID2, ARPC1B, LAPTM4A, PSME2, TUBA1B, PTGIS, DNAJA1, GSN, MAPRE2, RBP1, SFRP4, COL5A2, KPNA2, TMED3, ZFP36L1, TAX1BP3, UGCG, CD9, PLTP, ALDH1A1, LIMA1, JUND, PPIC, RPL13, TIMP1, LPP, COL14A1, GRN, TMEM176A, ITGBL1, TNFSF13B, CTSD, SAT1, NR4A2, FKBP11, LAP3, MEF2C, FMO2, MMP2, ADIRF, CCDC80, DAD1, INHBA, TUBB4B, HBEGF, JUNB, RCN3, TMSB10, SPARCL1, EIF5, NFIB, CST2, COL3A1, SNCG, FKBP10, AEBP1, CASQ2, IGFBP5, PDGFRA, AP2S1, NAMPT, CCPG1, TRAM1, ARL6IP1, RCAN2, FSTL1, PLA2G5, PSAP, COX7B, PCBP2, ISG15, FAM3C, CTSC, EGR3, H3-3B, KDM6B, KLHL23, CD63, CCDC102B, ANXA2, CEBPD, NFKBIA, ATRAID, PCOLCE, S100A13, SH3BGRL, ST6GALNAC6, GTF2B, NAF1, C1QTNF1, TNFRSF12A, BTG2, HSPA5, COL4A2, P4HB, GMFG, COXFA4, LMOD1, HLA-A, MYL9, PPIB, HTRA3, FILIP1, LBH, LITAF, PLD3, EFEMP1, CST3, SERTAD1, SCP2, REXO2, THBS2, OSTC, PTP4A3, PRSS23, ITM2C, ARF4, DNAJB1, SLMAP, MGST3, TIMP2, PGF, ANXA6, PPP1R15A, COX4I2, CYSTM1, TFPI, PPP1R12A, CCN2, SNAI1, ISLR, LY96, CRYAB, SPON2, BTG1, SEMA4A, GJA4, DCN, SERPINI1, EMP3, MAFB, RPS4Y1, COL4A1, NUCB2, PODN, HSPA8, HOPX, GPNMB, MYH11, IER3, SELENOW, ALDOA, LMCD1, LTBP2, FGF7, HSPD1, BST2, RAMP1, S100A11, MIDN, S100A4, SELENOS, MDK, PTK2, TPM2, NTM, RBBP6, CFI, TMEM258, CXCL2, PMP22, CCL19, CYBRD1, EIF1, CD36, KLF6, PRDX5, HSP90B1, MFAP4, SLIT3, MT1M, NR4A3, COL8A1, CREB3, GPR4, MAP3K7CL, C1S, SLIT2, C1R, PRDX4, DPYSL3, COLEC11, ASPN, H4C3, CCL21, SERPINE1, SSR2, RRBP1, IGFBP6, LY6E, CLDN11, CD151, NDUFA5, CHD1, GPC3, ACTA2, CTHRC1, CALU, CDH11, OAZ2, MYC, S100A10, FXYD5, TPPP3, TMEM204, CTSL, SPARC, PPP1R12B, JPT1, MLF1, CAV2, PDIA6, ATP1B3, TGFB1I1, PLN, PCBP1, S100A16, UACA, CHURC1, NFIA, SORBS2, OMD, FAM53C, HMGN3, CFH, FABP5, STMN2, MORF4L2, MYL12B, SSR3, CD99, PRELP, HSPH1, ITGA1, KDELR3, CALR, FAM114A1, IRF1, COXFA4L2, LRP1, SERPING1, COL10A1, NPC2, FBLN2, HSPA1B, TSC22D3, CCDC107, FTL, ARL4C, FAM107B, DAB2, SKIL, APOD, STX4, ZFP36, DAAM1, BAG3, CD74, FBLN1, GYPC, DDX3X, CSTB, IL32, LGALS3, TOB1, SERPINF1, C7, TYROBP, GGT5, NNMT, SLC12A8, C3, EPB41L2, RGS5, UBA2, EIF3E, RERGL, FRZB, ATP5F1A, PPP1R10, ARPC1A, ANXA5, SBDS, CYP1B1, COL1A1, ELL2, CLEC2B, ARIH1, MYH9, SH3BGRL3, FIBIN, SELENOK, ITGB1, TSPYL2, VCAN, ZFHX3, EID1, GEM, F2R, MCL1, ARL13B, POSTN, FAP, MOXD1, TIPARP, MYDGF, THY1, NDUFA12, TMED10, NIBAN1, KCNMB1, RHBDD2, MCAM, GPRC5A, COX6A1, DSTN, BGN, PTGDS, VKORC1, ATP5F1B, FCGRT, MT1A, RPS27L, COL6A1, GNL3, COL6A3, IMPDH2, LEPROT, CDC42EP4, KLF4, CRIP1, RPS9, INMT, ADAMTS9, KDELR1, TMEM98, CRIP2, ADAMTS4, ATF3, LUM, H2AZ1, SULF1, NR3C1, PLXDC2, FHL2, PI15, KRT18, COL1A2, COL6A2, PLAAT4, ANGPT2, STEAP1, CNN1, EMP1, GPX8, GPRC5C, LOX, ARL6IP5, ATP6V0E1, NDUFB10, C1orf21, PPP1R14A, EGR1, CCNL1, SSR4
Column: 13073_2024_1367_MOESM1_ESM.xlsx-Table_S7-Supplementary_Table_7_Differential_expression_genes_of_fibroblast_clusters_in_scRNA

Genes (5): TAF2, NAF1, TAF4, TAF1, TAF3
Column: 13073_2024_1367_MOESM1_ESM.xlsx-Table_S7-Unnamed_5

Genes (544): CLDN4, STAT1, ITGA1, CHI3L1, TTC38, LGALS9, FETUB, MTHFD1, MUC13, PTGIS, ITM2B, MYC, CXCL10, HGFAC, SELENOM, VCL, MT-ND4L, COL16A1, GNPAT, TESC, LAMTOR4, CALB1, TSPO, NCF1, A1BG, MMP7, ITIH4, COL6A3, HAGH, MYO1B, MUC12, COL5A1, VSIR, AADAC, SLC44A4, EPHX2, GPD1, QPRT, FBLN1, MISP, CXCL5, C8A, SLC13A5, PROS1, ENTPD5, ISLR, CERS2, COL3A1, ASPH, SFRP4, DEPP1, SPIB, C5, THBS2, GLS, CSRP1, C12orf57, KRT17, TMEM119, RIDA, ALDH3A2, C19orf33, REG1A, ZMIZ2, HTRA3, GOT2, BCL7C, VASP, HABP2, ANPEP, LY6E, HSD11B1, KLKB1, NTS, JAK3, ATP2A3, GLUD1, CYP17A1, MMP2, GLS2, IGFBP2, CCN2, SEZ6L2, ASL, CLEC11A, MT-CYB, SERPINA10, LTBP4, SLC10A1, PKN1, SLC38A3, APOA4, HSD17B13, SELENBP1, EFEMP2, SLC43A1, CCDC6, PPP1R14A, ALDH6A1, SERPINH1, NOTCH3, CHCHD10, HMGCS1, HDGF, MEGF6, NADK2, CPE, STX4, COX7A1, ACAA1, MYH9, HPN, MYL9, PLEC, TXNRD1, PRSS23, TM7SF2, COL1A2, SPINT2, ELN, MFAP4, SERPINA4, FLNA, FURIN, FERMT3, RPS4Y1, G6PC1, MT-ATP6, PHKG2, SDS, INAVA, CD24, NDUFB1, NEXN, CFB, MIDN, LAMA5, PDGFRB, OAF, ASS1, ACSL1, GNAI2, SELENOP, HSD17B4, IDI1, AGRN, NBL1, S100P, PRELP, CEBPA, PECR, SLC39A5, GPT2, FMOD, NPDC1, MT-CO3, LIPC, NICOL1, WFDC2, SCP2, UGT2B10, CFI, FBN1, SLC37A4, C2, STEAP3, AKR1B10, C8B, CDHR5, DIO1, ITGAV, UQCRFS1, ETFA, FMO5, SMIM22, MXRA7, TPM2, HMGCL, DKK3, BGN, HAL, CYP2B6, NBEAL2, COL15A1, SDHA, NR1I3, COX5A, LRRC32, PROC, PDLIM3, COLGALT1, CHPF, CNN1, PDLIM7, CPS1, SLC39A14, ATP5MF, SLC6A1, ACTN1, C6, TFF1, MXRA8, ARHGAP45, FGGY, SPP2, GYPC, CCL4L2, LECT2, MAOA, FASN, AGXT2, CCDC80, EBP, ACSM2A, GJB1, FSTL1, TNXB, TAX1BP3, SERPINA7, FTCD, RPS26, MASP2, PTP4A1, TPM4, MTHFS, LMNA, HMGA1, PLEKHO1, MUC1, MPST, CTHRC1, GOLT1A, ABCG8, C2orf72, DHRS7, ISYNA1, WWTR1, AEBP1, CADM1, HTRA1, ACAT1, ELF3, HADHB, DCN, PNPO, ITIH2, COL1A1, CYP3A7, FBL, CCDC88B, C4BPA, SHMT1, ACOX1, ZNF627, ARHGDIA, CCN1, IDH2, CD248, GPAM, SLC27A5, NDUFB9, PAFAH1B3, ADAMTS2, HJV, SULF1, CCL21, RCC2, COL14A1, TAGLN, AOX1, CAT, SERPIND1, CYP27A1, FBLN2, NPEPL1, HSPA9, TTC36, LTBP1, COL8A1, MAX, RNPEPL1, CREB3L3, COMP, SERPINA11, GGT5, KEL, FSTL3, HAO1, G6PD, TTC39C, TBL1XR1, DHCR24, LTBP2, TMEM45B, SELENOW, TMT1B, TMEM63A, ADH6, TMEM219, BBLN, GAS6, RDH16, MVP, FMO3, OGDHL, SLC2A2, F7, ALDH1L1, HES4, PLGLB1, ACSL4, IGFBP6, PGD, SCD, SCARB1, SOD3, HAAO, ANTXR1, CCDC88A, PPP1R1A, COL18A1, MT-ND2, APOD, ADAMTSL2, SLC27A2, OLFM4, NUB1, PTGDS, PLIN2, ALDH8A1, NQO1, FNDC1, ATP1B1, A1CF, RALY, RBMS1, MTTP, MRC2, LAMB2, MT-ND1, MT-ND4, BDH1, MUC5B, SPHK1, HINT1, MST1, DPYS, MT-ND3, DES, SDC1, IDH1, SDC2, ECI2, CYBRD1, SERPINB6, TAP1, GOT1, CDO1, COL6A2, ACTA2, CAVIN1, AMDHD1, HNF4A, CYP8B1, SLC43A3, PXMP2, PRODH2, NFKB2, ITGB5, KHK, COX6C, CDH11, ACTG2, ATF5, LCN2, UPB1, SEPHS2, BCL3, LTBP3, GBP1, FDCSP, GPT, NOP53, LUM, TSPAN4, PTMA, PEG10, PON3, THBS1, CSF1R, LRG1, F11R, ATP5PF, PRG4, TMPRSS6, SMLR1, SEC14L2, RELB, DECR1, PIPOX, PLG, EHHADH, PPIF, ALDH4A1, CYP4A11, RNF40, CAPN12, COX6A1, EFHD2, ANO9, GNMT, CRIM1, ADAM9, TST, OGN, FBP1, RHOA, CYP2A6, MT-CO2, UPK3A, TIMP2, CST1, SLC7A2, BNIP3, SERPINE1, PI3, CYP2D6, INMT, ACADSB, LAMB3, CTSE, C7, ERRFI1, SERPINA5, PLAC9, PCOLCE, CFHR2, LBP, CYP4F3, ASPN, TUBB2A, DERL2, EVA1B, TNFAIP2, F12, MFGE8, EDIL3, TAGLN2, EFNA1, EMILIN1, APOA5, PGLYRP2, ARHGAP4, MYBBP1A, UNC93B1, REEP6, EHD2, MYH11, CCL16, C11orf96, CXCL9, VCAM1, INSIG1, S100A6, GCLM, CCL19, GLYCTK, CPN2, TUBA1A, F2R, SLC25A47, CYP2C8, ABCA7, PAH, IGFBP5, MSMO1, MT-ND5, ABAT, IGFBP1, CES2, COX7C, SLC22A11, APOF, SERPINF2, MCAM, RHAG, LSR, PPP2R1B, ABCC6, ACADS, APMAP, AQP9, CFD, FA2H, GGCX, ACP5, TPM1, EFEMP1, UGP2, CBR1, MMP23B, PGRMC1, HPGD, CRP, FHL1, PCSK6, F9, MMP14, SC5D, SLC38A4, TAPBP, FAH, DLK1, AFP, MAPKAPK2, PKM, H1-10, QSOX1, TFR2, PC, S100A10, GCGR, NDUFA1, TMT1A, MYLK, DHRS3, LCP1, COL5A2, CFHR5, SLC22A1, DGAT2, NPW, RASAL3, COL6A1, PALLD, VCAN, PRXL2A, THY1, ITGBL1, CCDC85B, ST6GAL1, RORC, HAO2, MSLN
Column: 13073_2024_1367_MOESM1_ESM.xlsx-Table_S8-Supplementary_Table_8_Differential_expression_genes_of_fibroblast_subtypes_in_10X_Visium

Genes (6): SMAD3, SMAD2, PROM1, EPCAM, GAPDH, SOX9
Column: 13073_2024_1367_MOESM1_ESM.xlsx-Table_S12-Supplementary_Table_12_Primer_sequences_for_RT-qPCR

Paper: PMC11320883
